Paper: PMC11975159
Source: Rummagene, which extracts columns of genes from supplementary tables. Genes are given as human symbols even where the study used another organism, and not in the table's order.

Column: BJU-135-792.nxml-Table_2-Gene
Genes (5): ARID2 NCOR1 PIK3CA TP53 TSC1

Column: BJU-135-792-s001.xlsx-Sheet1-SYMBOL
Genes (132): ACVR1B ACVR2A ALB ANO3 APC AR ARHGAP35 ARID1A ARID2 ARID5B ASXL1 ASXL2 ATM ATR ATRX AXIN2 BAP1 BCL6 BLM BRAF BRCA2 CASP8 CDH1 CDKN1A CDKN1B CDKN2A CDKN2C CELSR3 CHD1 CHD3 CHD4 CHEK2 COL5A1 CREBBP CSDE1 CTCF CYLD DDX3X DICER1 DNAJB1 DROSHA EIF1AX ELF3 EP300 EPAS1 ERBB2 ERBB3 ERBB4 ERCC2 ERCC4 ERG ESR1 EZH2 FANCC FANCM FAT1 FGFR3 FGFR4 FOXP1 GATA3 GNA13 H1-2 H3C3 HGF HNF1A HRAS JAK2 KDM6A KEAP1 KEL KMT2A KMT2C KMT2D KRAS LATS1 MAP2K1 MEN1 MET MGA MITF MLH1 MLH3 MSH2 MSH6 MUTYH MYO15A NBN NCOR1 NF1 NF2 NOTCH1 NOTCH2 NTRK1 PAK5 PBRM1 PDGFRA PHOX2B PIK3CA PLCB4 PLCG1 PMS1 POLD1 POLE POLQ POT1 PSIP1 PTCH1 PTEN RAD51D RAD52 RARA RBM10 RECQL4 RHOA RPS6KA4 RXRA SETD2 SF3B1 SMARCA4 SMARCB1 SPEN STAG2 TAF1 TBX3 TERT TP53 TSC1 TSC2 U2AF1 USP9X ZFHX3 ZMYM3
